Paper: PMC3587720
Gene lists read by software from the paper's tables and supplementary files (Rummagene). Names were converted to human gene symbols, whatever the organism studied; row order is not kept.

Column: v1.xml-Table_2-Unnamed_0
Genes (8): CCL2, EFNB1, CD163, CD68, CXCR4, EFNB2, CCR5, SNAP25
